Source: Rummagene, which extracts columns of genes from supplementary tables. Genes are given as human symbols even where the study used another organism, and not in the table's order.

Genes (7): CA3 DNAJC15 EDNRA JAK2 KCNA5 KLF2 PRKCD
Column: 41598_2025_14313_MOESM4_ESM.pdf-0-Unnamed_0

Paper: PMC12328814
